Paper: PMC10264637
Source: Rummagene, which extracts columns of genes from supplementary tables. Genes are given as human symbols even where the study used another organism, and not in the table's order.

Column: fchem-11-1193188.pdf-8-Analytes
Genes (4): POMT1 CNTN2 QPCT GC

Column: fchem-11-1193188.pdf-10-NO
Genes (14): RPS26 RPS23 RPS16 RPS24 RPS25 RPS15 RPS13 RPS19 PSMD1 RPS21 RPS20 RPS17 RPS18 RPS5

Column: fchem-11-1193188.pdf-12-NO
Genes (17): RPS20 RPS26 RPS19 RPS28 RPS27 HTR1E RPS24 RPS29 FAU RPS25 RPS16 RPS13 RPS23 RPS21 RPS15 RPS17 RPS18
